Paper: PMC12667929 (part 3 of 3)
Source: Rummagene, which extracts columns of genes from supplementary tables. Genes are given as human symbols even where the study used another organism, and not in the table's order.

Column: media-2.xlsx-Sheet1-Unnamed_34
Genes (2020): WDR5 RUVBL2 CDK5RAP2 ADD1 GTF2H4 ZNF629 HOMER2 NUDT21 AFF4 ARPC5 SMARCE1 HSPA8 DEK H1-0 NPM1 C1orf35 AMOTL1 SEPTIN9 GTF3C5 NCSTN PIP5K1C RUVBL1 CRYM LRRC41 NOC2L DYNLL1 GMFG LRRC59 XRN1 SEC23A CNTN1 DDX28 CTNNA2 NTPCR ALYREF LRRFIP2 PKN3 PFKM ZNF250 NDUFA6 LCP1 CCT3 BUD13 PPP3CB PRPF3 PATZ1 EXOSC10 EXOG RFC1 EPB41L2 UTP20 TSPYL1 L3MBTL3 CLTA STOML2 ABCF2 RPP38 IGF2BP2 MCTS1 ARPC5L ATP1B3 SMC5 RRP8 EDC3 CDKN2A KIF2B URB2 DAPK3 ABLIM1 DCTN2 COIL RPL34 ATP1A1 DDX31 NDUFB5 POLR2H DYNC1H1 RECK RAD50 CCDC137 CPM PPP2R1A TMCO1 WDR3 PIP5K1A PALD1 ELAVL1 DTNB KNOP1 ZNF483 POLR3B CUL7 GFAP H2AX PLXNA1 NCF2 CUL1 KPLCE KHDRBS1 PPP2CB U2AF1 ERC2 MRM3 ZC3H7B AUP1 LSR CUL3 HNRNPC NUP62 DLG1 SCRIB KCTD10 NCAPD3 PKP4 RPL35A PTRH1 ADD2 SERBP1 BAZ1A AFAP1 WAPL TRRAP RING1 SNRPG CLDND1 BLM FNBP4 FLNC COBL PTPN14 TRIP12 TTC7A DDX17 SMG6 GPATCH4 HNRNPF TSR1 UQCRC1 ZC3H7A SEH1L HMMR CCDC50 SRPK1 MSL1 RPS3A SLIT2 SNRPD1 NFRKB NAA35 FYN ZCCHC3 ENO1 C2CD3 TRIM27 NCBP2 SRP14 RFX1 TRIM28 MPP7 RMI1 ATP11C ZNF324 CTBP2 LONP1 RCL1 SETX TPM3 DIDO1 SLC25A12 CD2AP ARHGEF26 EEPD1 GTF3C6 GTF3C3 KIF14 THRAP3 EIF3D SSH1 WRAP73 RRS1 RBM14 SLC16A10 TASP1 ACTR10 FLII OGT RAP1A ACTR3 DDX1 CPSF2 BLMH RRBP1 EMD MPG WTAP YTHDC1 ZNF22 CDK12 NOS1AP DENR EXOSC9 EPHA2 UPF1 EXOSC6 XRCC1 PHLDB2 TP53 FABP5 MAP7D3 PRRC2B CKAP5 TUT7 NIPBL ANKRD30A FBXO11 SAMM50 PRSS1 NCR1 RPS3 RPL36A PHAX MAPKAPK2 MTPAP HSD17B11 GCN1 NOL6 EIF3M CDC20 HSPA4 UIMC1 ARHGEF7 ALPL ZNF770 PTPRF TAF1B RPA1 TRIOBP GPR37 FMNL3 ARVCF THAP12 NES DLST U2SURP ANLN DOCK8 HOXB9 CDSN SRSF6 MCM4 SH3BGRL2 TARDBP MAGI1 FXR1 TKT GCC2 NOLC1 MTA2 HADHA UTP3 UTP14A ZNF318 MYH10 SELENOH PTPN11 MPRIP RACGAP1 ZNF142 SNRPD2 ZFR EIF4B NSUN5 ERLIN1 IFRD2 MED1 MYL1 NAGK EXOC5 ZNF121 RBMXL1 PLXNB2 SMC6 STEEP1 KPNA3 LRCH3 TWF2 NMNAT1 CDH2 EXOSC5 SP3 SRSF10 KDM2B NEDD8 RASAL2 ZSCAN26 PSMG1 DDX20 NUP93 PALM MPDZ TRA2B HNRNPK RAI14 CTNNA1 H1-4 POM121C TAOK1 LIN7C RACK1 HNRNPH1 RBM10 DHX29 ACTA2 H2BC12 KIDINS220 ZNF66 TFCP2 RAN FLOT2 PTCD3 SIPA1L3 LSM4 PPAN RFC3 DDX6 AKAP1 TES CMSS1 RPL26L1 SDHB GTF2H1 EBNA1BP2 NHSL3 FUBP3 ZFP64 DLG4 GON4L PPP2R5E DNAJC11 GTF3C4 DCTN3 CHD9 RPL37 EPPK1 FARP1 NOL12 DGLUCY CADM1 PCBP3 F11R MLX PACSIN3 TOP2B NPM3 DNAJA1 SRSF1 SDHA OGDH ERBIN HDHD5 PPP1CA RRP15 UACA IMP3 H2BC11 SMPDL3B UPF3B RMDN3 MEN1 RBM15 LONP2 BSG SMCHD1 ERLIN2 TMEM33 PSMB3 ARPC2 DNAJC13 EZR SSR4 MT-CO2 ACTBL2 SSR3 KPNB1 YME1L1 GLIPR2 NOP2 DDX10 PPIH TONSL TCP10L KDM1B MPHOSPH10 MICAL3 ZKSCAN4 EFHD1 RPA2 NFX1 TMEM43 GNAZ RPS11 TJP2 KIF5B CAV1 NOC4L PLCD1 ZFP62 POP1 ATP6V1G1 PIK3C2A FBXO46 PRPF40A SFPQ SAFB DHX37 NUP153 CHCHD6 POLR1B WASF2 RPS29 SIPA1L1 SNRPE RP2 TMPO ZNF326 STOM GSK3B RRAS SYNE1 ESPN TBL3 ESF1 GNAQ PPP1R10 LAS1L DHX8 HNRNPD TMOD1 NUP88 PAK1IP1 RPL17 SMC2 GPC6 RPS7 HSP90AB1 BAIAP2 WASF1 BRCC3 ARHGEF11 ITPR1 UPF2 ATP2A1 H2AC8 EXOSC2 YWHAZ SAMD1 RANGAP1 SH3BP4 LDHA FRS2 TNKS2 MME EEF1A1 BAG5 TNKS CAMK2B GK ARPC1A AGO2 YBX1 TJP1 CAPN5 NDUFAF4 ZNF512B MRPS10 HSPB1 HNRNPA2B1 STXBP3 IGF2BP1 HNRNPDL GTF3C2 EWSR1 SMARCA4 PSPC1 ATP6AP1 NOSIP RNF138 ULBP3 JMY CHAF1B KIF18B SLC1A5 MACROH2A1 IGF2BP3 RBMX KLC1 HNRNPAB EIF3L TENT4A EIF3C IK CNOT3 GPM6A NDUFA8 SPAG5 CFL2 NSMCE1 PHF2 PRDM10 SKIC8 MYH6 ZNF189 AFAP1L1 RPL11 KIF18A MRPS7 DNM2 MAGOH TSLIG3A AKAP6 GNAT3 KIF22 ACLY MAP7 SSRP1 EDC4 TDRD3 DCTN4 RBM18 TCOF1 DDX27 NUCLEOLIN VPS39 GLYR1 LETM1 CAT CIT PLCD3 NISCH CSNK1E MYH11 DNAH10 ATP5F1C HASPIN PDE8A TUBB4B PCDH7 SLC16A1 GNAI1 RPL37A RPS19BP1 C11orf98 ACTL6A HSP90AA1 RPL21 NIP7 CAND1 ACIN1 MYO5A GLE1 ULK1 FBL LSM12 WDR36 CENPB MIGA1 UBTF TRIM26 NOP53 GTF2H3 CLTCL1 ANAPC7 GNB4 LRCH4 GAS2L3 CCT7 NAA40 DLG5 KPNA1 RCC2 NOL11 RMP64 ALDH18A1 CSNK2A1 ERICH5 PTBP3 ZNF687 GRM1 EIF3F PDHA1 KIF21B CTDSPL TRMT10C ICMT RRP12 CASC3 XRN2 NONO PUF60 LACTB HADHB MGME1 NCAPG2 RPS6 ELAVL4 EIF5B KRR1 PEX14 PAXBP1 NUMB LMNB1 PGRMC1 MRPS27 CALCOCO1 BUB3 STX3 SACK1D THAP4 FMR1 ILF2 ACTR1B EIF4G1 DOCK7 RPL3 LYZ VAPA ABCC4 ARF6 CLPX ZFP91 NEXN NDUFS1 PHB2 NUP35 GTF3C1 RBM19 MELK DKC1 TBC1D24 NDUFB10 PALS2 TBC1D31 PIK3R2 ZC3HAV1 CEP131 NSMCE3 CSRP2 MSH3 GIPC1 VCP FASN HIRA NHP2 PIK3R3 LIMCH1 NUP160 PI4KA MCM6 ZBED5 WWP2 TPM4 SPOUT1 PARS2 INF2 MAGI3 GTF2H2 ATAD3A EPS15L1 HNRNPA3 RFC5 LARP1 HNRNPA1 CTNNB1 EIF3E UTP6 DOCK6 RPP30 CKMT1B PRRC2A TUBA3C IGHMBP2 PNO1 NRM EPB41 SLC25A10 DCLRE1A ITPKA NUP214 UTP18 EHMT1 VEZF1 KLC2 AMOT PCNP SNRNP200 KGD4 MAP3K20 GRWD1 MRPL3 CD55 EFR3B CD109 U2AF2 CHCHD3 DIMT1 TOP3B RPS23 PRRC2C NUP155 RBM39 RTRAF GEMIN6 NUFIP2 EIF4A1 C1orf198 TNNC2 TADA2B SPTB MFGE8 AKAP9 DROSHA LUC7L3 EPB41L3 RBM5 RPLP0 CAMKV CEBPZ PABPC4 RHOT1 RPL28 HNRNPR EXOC2 MCM3 FANCM SMU1 POTEE MUS81 MRPL14 SCAPER FIP1L1 ARL13B EXOC7 TCP1 CDKN2AIP DYNC1LI1 ABT1 MTHFD1L RPL7L1 HEATR1 NOM1 DDX54 STAU2 PLCH1 EIF2B1 MED23 NRAS CENPV NUFIP1 CDC16 SACS CHLSN MCM3AP RPL15 PCBP2 CNOT1 ATP6V0D1 ASTE1 EME1 CDC5L POLR1E PABPC1 PRKRA DDX51 TFIP11 ZC3H18 RAB35 KBTBD4 ATP1A3 RPL5 NIFK CGN UBA1 INCENP HNRNPU THOC2 NSD3 BAG2 USP9Y ACTL6B CNP PRPF6 WDR6 PPP1R13B DAAM2 DYRK1A GNB3 MTREX ZNF800 DUSP11 FARSA ARID2 UBE2L3 CCNK RNF2 PLRG1 MORF4L2 RPL32 FARP2 NME2 SFSWAP SEPTIN6 RLIG1 DDOST DAPK1 SGO2 MYO1C CBX2 LMNB2 ZNF146 SNRNP40 RPS19 ECT2 RPS15 PIGT ARHGAP21 DHX33 CCAR1 DDX41 RALA STT3A GEMIN4 CCDC138 MSL2 HELLS ACSL4 RBBP4 TBL2 TMOD2 SSB RARS1 RPN1 CACNA2D2 RBM34 RPL27A GPRIN1 THOC1 DCTN6 CLINT1 MRPS23 LRRC40 TRMT1L TMA16 HEXB ZSCAN29 PABPN1 KIN CLTC MAZ SMARCC2 RPL35 MRPS26 RBMX2 RAE1 USP7 SPICE1 MCM7 RPL6 CKAP4 CPNE3 ILK PCNT SKIC2 NGDN CALM1 TOPBP1 RPS20 ZNF207 INTS3 FARSB INPP5K ATP2A2 RRAS2 NET1 CACNA2D1 CPVL YWHAQ PDCD11 DDX21 PEAK1 CDK13 ERCC3 PRDX4 AFG2B SAP18 RPL22L1 MYL6 RHOT2 RPS25 METTL13 SKP1 ERBB2 COXFA4 RPS8 LIG3 CGGBP1 RPS13 SRPK2 STRBP SSR1 EFNA5 DECR1 APC CNTFR DNAJB6 PWP2 EPRS1 CORO1C RBM27 DDX49 RPL38 ELOA YRDC FAM120A MAGED1 FMNL1 SVIL MYO1F CALD1 MRPS25 MEAK7 SF3B6 RAB3D PLEC RCOR3 SRRT XPR1 ERH MPZL1 ZNF419 MICAL2 RPL22 PCM1 NUP107 SRSF5 GNL3 PIBF1 FAF2 KIF13A RBM12B RSL1D1 MAPK13 RFLNB FLNA RPL7 SGF29 TAOK2 CDC40 ELOC ITPRID2 KDM1A MATR3 GOLGA7 MDN1 RIF1 ATP2C2 LIN7A CDK5RAP1 UBTD1 LAMTOR1 EHD4 LARP1B SEC63 CORO1B ARPC4 RPS26 BRIX1 AFG2A RPL19 SIX1 AGAP3 PELO RALY ANAPC10 AFDN YTHDF3 CKAP2 RBM6 SMARCB1 INPP5A NACA AATF CAPRIN1 NKRF SPECC1L TMEM201 CYC1 ITCH HLA-B RPL36AL GRK6 FTSJ3 BTN2A1 LMTK2 HIC2 AP2M1 YTHDF2 BMS1 ZNF724 RAP2C ATP5MG ACTN1 MYL12A URB1 DNAJC16 COPA DENND2B ZNF354A BPTF RPL26 RNF10 MAP4 BCOR HABP4 ARHGAP11A HNRNPL TPR GNAL NOC3L H3C12 PIK3R1 NUP58 RPL23A RPL7A BANF1 PCID2 VANGL2 MARK2 CHD1L DMD PALM3 MEPCE G2E3 UBAP2L UQCRC2 ZNF346 KIF2A MOXD1 CDK2 ATP5F1A RPS28 DYNC2I1 MYEF2 HERC2 WDR1 TPM2 EIF5A BAG3 LRRC57 SLC25A18 MSH6 NEK7 VIRMA DHX40 CBX4 AAAS CCT6A ZNF598 TUBGCP2 BCLAF1 YTHDC2 PPP1R12A FGD4 YWHAB C8orf33 FAM193B PATJ MARCKSL1 CXADR MIB1 UTS2 MRPS18B CAPZA2 RPS14 CCT2 SF3B1 PIK3CA WDR43 EXOSC7 SIN3A ELP1 VAPB MGST2 DNAJB11 PPP1R12B RBM15B EPB41L5 IPO5 PARP2 WBP1 EIF4A3 FLNB HTR1A SDF2L1 NOL10 NMD3 ZCCHC7 H1-10 TFB1M CASK CDC42BPA CNNM3 PDLIM5 MSH2 EIF3B PRKAR2A SUGP2 GTPBP4 ZC3H14 KPNA2 SENP2 SDAD1 CAPZB NOP56 CDC42 NBN RPP25 TIMM50 FAM89B ZNF668 DNAH17 GNAS NSD2 HSPH1 RPLP2 BCAS2 WDR45B DHX57 CDKAL1 ARF3 AP2S1 DDX3X JAK1 TPX2 LAMTOR3 HACD3 RHOB RAP2B EEF1G EML5 POLR1A CRACD RPL13A NSA2 EPB41L4B NUP98 ZC3H11A RPL13 SNRPB2 ZNF768 TRMT2A TOP2A TXLNA SPTY2D1 RREB1 NUMA1 RPL10 TERF1 SCAF1 UTP25 RIOK2 SRRM1 MRPL19 CSTF2 PRPF8 ATP5F1B LARP4B SRP72 RPS4X LEMD3 DDX47 LUZP1 PRPF19 HSD17B10 NCKAP1 MED4 MRM1 CPSF3 MYBBP1A IQGAP2 RAC2 CAPZA1 MRPS28 NUP133 SLC25A6 KIF5C TBR1 RPS10 GJC1 SHROOM3 PRMT5 RBM8A YWHAE ZBTB11 CHTOP DNTTIP2 RAB1A RLF MRTO4 ORC1 KIF7 PRR3 EXOC1 OBSL1 DDX52 POP4 AXIN1 KHDRBS3 SSBP1 PPIA ELAVL2 RPS24 NDUFS3 BRCA1 PTPN13 PAWR ATP6V0A2 BMP2K LDHB CYB5R3 DDX5 EXO1 SUN1 ZNF827 MACF1 SPRED3 RAB11FIP1 GRB2 NEFL STAB2 MIDEAS MRPS16 CUL5 SCO2 MELTF ARHGAP22 FTSJ1 TWF1 SLC25A1 AP2A2 PHACTR1 ATP6V1C1 RBM26 ZC3H13 ZFC3H1 GNA13 TPM1 DNA2 LZTS2 PRPS2 PUM3 ACTR2 MRPL38 RBM25 HRAS ULBP2 TUBB8B TAF4B GAPDH CD59 FGA UBB LRCH2 DICER1 SMARCA2 ADH1B TUFM SNRPA1 POLR2E DHX30 KAT2A DLD LSG1 TMED10 STAG2 HNRNPA0 PTBP1 LMNA TOP3A TOM1L2 VPS16 MLLT1 PTPRG ARHGAP39 RAP1B PHF10 NEURL4 MGST3 CTCF WDR55 RMP24 OSBPL8 SLC2A1 KIF23 HCFC1 KLHL9 HDAC1 ILF3 YBX3 LRRFIP1 SMC1A PRKACA ATP5PO KIF2C ITPKB SBF1 MSI2 STXBP4 CSNK1G2 SRSF3 CDC6 RPS9 HNRNPUL1 SRSF7 YAP1 SMYD4 MAVS RPA3 CCDC59 POLRMT NUDT16L1 RPS27L TOE1 KHSRP FHOD3 MAGEA1 SMC3 BOP1 CORO1A RECQL4 NCKIPSD MAGED2 USP10 EIF3G CDC27 AIFM1 HOMER1 RPS16 AHNAK RPGRIP1L TRIM41 GNAI2 TSR3 YES1 MSL3 ACTN4 RAB13 HLTF CCT5 GNA11 NDUFA13 LTF LENG8 PLK1 ORC5 ARHGEF2 KIAA1671 MCAT CYFIP1 RAP2A CHD7 NOL9 SHCBP1 GOLGA2 DDX39B CACYBP SEPTIN2 SND1 RSBN1 PDLIM7 CORO2A GRK5 CCT4 TECR PSIP1 HNRNPCL1 CEP120 PWWP3A SLC25A5 AKAP5 MRPS9 MCM8 CCNB1 CPSF1 SPATS2L CHMP1A SIPA1 HBS1L CFL1 ERCC4 MYO19 PUM1 CRYBG1 SENP3 CCP110 STK25 HNRNPM MOGS RFTN1 RAB5C CSTF3 ERCC2 ARPC3 JRK SUZ12 ZNF317 PPFIBP1 MAP4K4 TUBA1B ITPR2 LLPH CETN3 FBXL20 SPTBN2 TCERG1 NOL8 RPL31 GNL2 SART1 PTDSS1 DST LARP7 ZNF638 RPL8 FLOT1 SNAP23 SLAIN1 KRI1 FMNL2 PRDX1 BYSL CDC73 DYNC1I2 MRPL22 PGAM5 XRCC5 MRPS22 AHCTF1 CHD4 HNRNPH2 PPP1R9A TUBAL3 SRBD1 PELP1 C1QBP EIF4G3 IBTK MBD4 PURA DDX55 PPP1R9B PPIB H2AC21 GNB1 THOC6 ATP6V0A1 RANBP2 TMED9 PRDX2 MYCBP2 SLC25A11 TMOD3 SMPD4 NCBP1 C4orf54 USP54 TFAM ASCC1 HSPA5 LMO7 RBM17 BARD1 GRSF1 CPSF6 CSNK1D SPECC1 AKAP8 RPL4 PSD3 EXOSC8 FOXC1 RSBN1L XPO1 PTPRK LRRC1 GAR1 DSG2 MAP1LC3C RPP25L VDAC2 CTTN YWHAG UBTD2 ZNF438 PARD3 NSUN2 PES1 NAT10 EXOC6 VRK3 P4HB HIP1 HERC5 NUP188 XRCC6 SRGAP2 TOMM20 SLTM AQR AK7 SYNE2 NOP14 KIF20B DDX18 ZBTB24 VRK2 ABCD3 IRS4 KPNA5 CMAS MYO6 RPS5 DDX39A MYO1E PHF8 OCLN MTX2 MOV10 MRPL47 DAAM1 IPO4 TBC1D10B GNL3L PIP LYAR ZKSCAN8 POLR1C ADAR ATXN2 RPSA TFRC LZTS3 RPS18 PAG1 EHMT2 SNTB2 PHGDH RPS27 SNRPA DCAF7 PRKAA1 CSNK1G1 KIF4A AP3D1 SRSF4 AGO3 DDX50 TSG101 MRPL10 SNW1 POLR2B MUC19 UTP14C HYCC1 RPL30 NF2 HSPA9 NIN TWNK LRPPRC CREG1 GRAMD1B ZDHHC5 HOXA5 CEP78 KIAA1549 MPHOSPH6 RPS12 CHEK1 RPF2 ACTC1 PRKCI RBBP6 MAP7D2 CHERP RPS15A NVL TEX10 AURKB MYH9 NCAM1 MTX3 MTCH2 PPP1R12C HP1BP3 PGAM2 RFC2 NUP210 RSPRY1 SUN2 UHRF1 NUSAP1 ACSL3 MRPS34 EXOSC1 NOP16 DNAJA3 PARP1 CNOT9 DLAT USP6NL TUBB4A MCM10 TICRR GTPBP2 LRCH1 GATAD2B ZNF512 CWF19L2 ZNF48 DHX36 PRNP ABCB7 H2AZ1 SMURF2 CDC7 TPRN RPN2 H4C16 NUP205 QARS1 MTMR1 FIG4 ASH2L SLX4 ACTG1 EEF1D RPL10A NEFM MYL6B TTF1 ARID1A ZNF24 ASPM MRE11 TRIM25 MRPS2 DNAJC9 USP9X PRKDC TTC7B EXOSC4 NUP85 AFG3L2 MYO5B SF1 SNRPB PPP1R18 ALKBH5 SNU13 CANX VIM ENAH BBX UTP11 WDR46 FAM171A2 CLASP2 EFHD2 REXO4 TUBG1 VPS72 PHB1 RPL23 SLC25A19 PRP4K GTF2I PBRM1 SPTBN1 EEF1B2 SYNCRIP LRRC7 HNRNPUL2 MARK1 SMURF1 DHX35 PLD2 STRAP ESCO2 PLEKHA7 RPP40 ABL1 ATP6V1E1 RAC1 PCBP1 PLEKHG3 MYLK SOAT1 TIMM23 WDR76 CCNY SMTN EYA4 MKI67 WDR75 EIF2AK2 SMARCC1 RPL29 FUBP1 HSPD1 RAVER1 DCTN1 RPL18A SETD5 PML RADX SRP68 RAET1L FRG1 PWP1 LYN SF3B3 OCRL ACAD11 ELL LIMA1 ATAD5 ZNF281 MCM5 ATP6V1A XPC GNG7 CSDE1 MYO1D EIF3A DHX9 TEFM CEP170 SMAD9 RTCA ZCCHC17 DCP1A MGA EXD2 OR6N2 PHF6 SAFB2 AGPS CYFIP2 PIP5K1B GZF1 ORC2 HJURP RRP1B VDAC3 RPL36 SLC25A13 SHPRH WDR18 DIXDC1 MRPS31 RPL12 MAP7D1 RAB11A CHAF1A PNN SMR3B ZNF622 PPP1CB CLASP1 SNRPD3 CLIP4 NSD1 RRP7A AURKA MTHFD1 LLGL1 USP36 CKAP2L MPP2 DHX15 MRPL44 NKX2-5 ARHGAP11B DAXX SF3A1 ZNF184 HSPA12A SMARCA5 SF3B2 SFMBT2 COX4I1 CEPT1 MYL12B LBR GNAI3 SRSF9 CSNK1G3 PSMC5 MRPS35 KIFC1 ENY2 HSP90B1 COPB1 CCDC8 VDAC1 USP12 SSH2 AP2A1 ISG20L2 TXN ELAC2 UBN2 ANK2 PURB RPLP1 SPTAN1 ATXN2L CTNND1 CHD3 CRNKL1 TOMM40 CACTIN GTPBP1 RRP1 EZH2 SLC25A3 AP2B1 MISP3 ABCF1 ERAL1 NR2F1 CAD G3BP1 ADD3 PRC1 VPS4B SLC25A4 MARCKS PALM2AKAP2 CADM4 RPL27 GNG12 DHX16 VPS33A ACTR1A EIF6 TAF1C RBAK RPS21 ASPH RFC4 MTHFD2 UTP15 PALS1 MARK3 DIS3 LRWD1 MYO1G DNMT1 AIF1L CCNYL1 WIZ MRPS6 SIPA1L2 DDX23 TRIP4 ORC3 SPATS2 RPL24 RPL18 ZCCHC8 MYO5C HK1 TOMM22 STAU1 WWP1 OFD1 EXOSC3 MTFR1 DRG1 CBLL1 DNAJC10 SYNE3 TP53BP2 DGKZ ACTB HNRNPLL ALDOA ITGB1 LUC7L IQGAP1 HSPA1A AGTPBP1 FXR2 WDR12 PLS3 OPHN1 TFG NUDT16 RBM28 KANK1 UTRN ATP6V1B1 TXNIP TRIM56 ASCC3 PKN2 EPB41L1 GPX4 ARPC1B RALB NOL7 THAP11 EGFR NXF1 DDX56 DIAPH3 DLG3 SLC12A2 POLDIP2 RTCB RSL24D1 ITSN1 FAM184B RECQL CDK14 DDB1 RBM4 CDK1 NSF RNF168 TENT4B FUS PPIL2 PPP1CC MYH14 EFTUD2 G3BP2 MTA1 SSX2IP SMC4 MRPS12 POLDIP3 TOP1 IMP4 SKIC3 KRAS EXOC3 TUBB DPM1 INTS6 FAM120C PRKACB IMMT KTN1 BRPF1 LARP4 HDLBP WDR33 EFR3A WDR48 TRA2A TSLIG3B C1orf226 ZNF70 NDUFA9 CNOT10 RIOX2 GJA1 PROCR SRSF2 QPCTL ARHGEF12 VAMP5 RBFOX2 RPS2 MYADM MYO18A DDX24 RPS17 POLR1G UNC45A TARBP2 SNRNP70 EEF2 PHF3 NUP43 PKP2 SCML2 RBM4B INA RPL14 DBN1 LCK ATAD3B NOP58 NME1 ATP6V1B2 FAM89A EXOC4 GNG10 GNA14 MYO1B NCBP3 FAU DAP3 TYK2 ASCC2 BRINP3 ITPR3

Column: media-2.xlsx-Sheet1-Unnamed_42
Genes (1789): SMARCA5 NCBP1 PURB RBM39 THOC1 TRIM27 ORC1 ACTR1B SPATS2L DHX33 KIAA0753 ZFR EXOSC6 ANAPC7 PIP5K1A TADA2B SMARCC1 GTF3C5 MPHOSPH10 FUS CBX8 ACTBL2 ASCC2 WBP1 CUL7 PWP2 CDK12 UIMC1 SENP3 WDR18 YBX1 ZNF121 C1QBP ZNF277 RPL6 FLII YTHDF2 TAF1B PRMT5 ARHGAP11A PHB2 TPR PTDSS1 EIF3B TYK2 UTP18 G3BP2 LMO7 CBX2 HELLS FRS2 MCM10 PKN3 ABCF1 SRSF3 SCRIB STEEP1 MCM8 AHCYL1 HOXB5 DOCK8 TENT4A CEBPZ CAD C4orf54 HNRNPA0 MACF1 RBPJ RRP8 PEAK1 RRP12 SEC23A RBAK CTNND1 LRCH1 RIOX2 RPA1 MYH10 EXOSC8 HNRNPL CDC16 PPAN UPF3B EFTUD2 RMP64 RPS29 RPS15 PLRG1 GNG5 USP36 RIF1 AATF POTEF RPS15A AHCTF1 GFAP SDHA ANXA2 ZNF462 COIL RING1 AGO1 MRPS27 GRSF1 ERCC3 EMD LYN NUP155 CHAF1A FUBP1 DKC1 MRPS12 CDC20 IFRD2 GTF2H2 ATP5F1A UNC45A KIF14 PAWR MSH2 RBM8A SRBD1 DDX6 FLYWCH1 THAP4 VAMP5 AURKA DNAJA1 DHX15 CMSS1 MAP4 RPL12 TECR EFR3A MCM6 LCP1 HDAC2 RSL24D1 RBM10 TMEM43 EDEM1 SP2 RAB13 RBM17 DDX47 PALM3 SMC1A CHD7 CDC5L ALKBH5 NEFM RPS19 C11orf98 TAOK1 SVIL JRK PUM3 FRG1 ACTB MYH9 DOCK7 TMA16 HNRNPCL1 ACLY ATP6V0A1 RRP15 TOP1 EEF1B2 ZNF326 TOP2A CADM1 RLF SRSF1 BLM EHMT2 SNW1 HNRNPA1 CYB5R3 SCAF1 LMNB2 NCKIPSD SUGP2 RBBP7 AKAP9 PIK3C2A EPPK1 SIPA1L1 SIN3A TUBB8B U2SURP POLR1E ACTR8 EPB41L4B ACTA2 PDCD11 ZC3H18 H3C12 MTX2 SRSF5 CKMT1B PPP2R1A NES PRC1 GNL2 DIS3 MYH6 GAR1 ZNHIT3 ARPC5L MRPS23 MTA1 SRSF10 CAPZB ARPC4 TSPYL1 BCLAF1 FOXC1 NRM SMC6 RMP24 CALM1 AXIN1 RPL7A RBM4 GTPBP8 TIMM23 CFAP184 TENT4B ZNF668 GNAI2 SYNE2 ADD3 CKAP5 PCM1 KDM5A LUC7L2 NUP205 RPLP2 SNX9 RRAS2 GRAMD1B NLE1 EME2 CHAF1B CXADR H1-4 DCAF7 RAI14 DDX5 CFL1 CPSF2 RIOK2 PLEC NEURL4 ZC3H13 ZCCHC17 PPIL2 PTPN13 PTCD3 EDC3 SFSWAP CHGA RPL7L1 NCKAP1 PARD3 PRSS3 AFAP1 MAZ PI4KA SRSF6 CENPU NSD3 ASTE1 TNKS POLR2E XPC MRPS9 ABCF2 CCDC92B NUP133 CNP SNRNP200 KIF22 NAT10 NOB1 SEPTIN9 POP4 HSPD1 LYAR GNL3L EXOC4 RPS23 TRMT10C RAN LSG1 RNPC3 SNAP23 CDK5RAP1 PLEKHG3 RPL18 DDX49 RAB11FIP1 STAU2 MPG KIDINS220 WDR45B RBM5 RPL36 SSH2 USP9Y MUC19 UPF1 MRPL19 ACTR2 PUM2 SETD5 SMTN MFGE8 TIMM13 CDC42 NUP98 MOXD1 SLC25A4 MRPL38 REXO4 EFR3B NKAP GAPDH SLC25A1 BCAR3 MRPL37 HNRNPF MRPS35 EED GNL3 CDC40 ERLIN2 TBC1D31 RPL8 ICMT HDAC1 TRMT2A ZC3H11A RREB1 SYNJ2 MID2 PRDX1 NUSAP1 DDX51 ZBTB41 PIP5K1C TWF1 RPL30 PSPC1 SMPDL3B RRP1 RRP7A AFG2A WDR1 KIF5C PCBP1 MRPS25 CCDC137 PHB1 BRIX1 NOL8 TWNK SAFB2 SSR1 DHX40 OR6N2 HERC2 PHF8 LENG8 RBM19 RACGAP1 ARPC1B TARS2 RPS28 HOXB9 SKIC2 ZCCHC4 DDX39A PDE6C SF1 CHD1L SSH1 H4C16 RPL39 PALS2 UTP6 RBM34 MCM7 EHMT1 ZNF629 ALDH18A1 GNAL ZNF512 DAP3 SSR4 RP2 WDR33 GTF3C4 MYH14 PLXNB2 C1orf35 NPAT PLCH1 HNRNPDL COXFA4 DPM1 NMD3 ZC3H14 GJA1 OBSL1 MRPS6 CEPT1 KDM2B DHX36 DLST NCBP3 NVL MYL12B U2AF1 PPP1R12A PIP5K1B ITPR3 TUBA3C CMAS UBN2 MAPK13 LRRC1 SRPK2 NOP16 SFPQ RPS20 CPM AMOTL1 MRPS34 DYRK1A CSNK1D ZNF107 TMOD3 NCAPD3 PLCD1 MORF4L2 MAPKAPK2 DDX52 DDB1 PARP2 ZSCAN21 UTS2 MRPL22 MAP7 YWHAQ BRPF1 SUN1 RAC1 MDC1 ZNF419 AURKB ZNF512B NCBP2 ILF2 WDR74 KHDRBS1 ACIN1 RRN3 PARG RBM33 LRRFIP1 TRPT1 LRP6 CENPB NISCH RDX PURA NUP93 EEF2 ZFP37 CACNA2D2 HNRNPLL DDX1 ASH1L TASP1 RCC2 ZNF354A SMARCA1 DSTN RPGRIP1L CYFIP1 ITPR2 ZNF382 ZNF142 CDH2 TBR1 HNRNPC ART4 ANKRD17 RPL38 FXR1 CREG1 SUZ12 ZNF710 RACK1 ERCC2 VDAC3 URB1 NAA35 CUL3 LIMCH1 ZNF207 ILF3 FAM120A TMOD1 MYO5C ZNF598 HS6ST1 DLG4 KIFC1 DDX17 PALS1 GLE1 JARID2 RPS26 XAB2 YRDC PCID2 BTN2A1 SPICE1 CCDC138 POLR1A MSH3 HTR1A SERBP1 PRDX4 EEF1A1 XRCC6 MRPL14 SNRPD1 XRN2 BUD13 HSP90AB1 SRRM2 GPRIN1 SLC25A13 DIDO1 SLC25A6 SEC11A ARHGAP11B GNAS SIPA1 USP10 KHDRBS3 TUBB4A RPL7 TMOD2 PUF60 TFAM IGF2BP3 RADX RUVBL1 FBXO11 PWP1 TCP1 PATZ1 LTV1 FKBP15 LIN28B CDCA2 TOP2B ATAD5 LONP2 ZNF48 TFAP2D RPA2 WDR48 HSPA5 CKAP2L SRRT PTCD1 L3MBTL2 ZNF260 CEP131 ANKRD30A CLTC SMAD9 MTHFD2 ZFP91 MCTS1 DENR RPL10 JPH1 LLPH HJURP VDAC2 RHOT2 UPF2 PPP1R10 TCF25 MKI67 CHERP HDLBP CHLSN MRPS18B MED23 ASPM SCO2 MBD4 DDX3X PTPRG CSNK1G1 CSNK1G3 WDR76 RPS9 GNB3 PLCD3 PRDX2 CENPI RPS7 RPL3 ACTR1A PEX14 MEPCE ZNF624 ZNF133 MRPS7 AIF1L BSG RPL18A PPP1R9A AP2S1 VAPA YTHDC2 RPS3 CRNKL1 ZNF420 AGO2 SSB GAS2L3 RTRAF PRPF6 HSP90AA1 EXOSC2 FNBP4 ACTN4 PPIA DNAJC21 GTF2H4 RPL17 ARID2 SND1 H2BC12 WDR3 SEH1L SACK1D MPDZ RAB35 COPA SLC2A1 RPP30 RPS6KA4 WDR55 RMI1 ATP2A2 CHEK1 ZNF579 AMOT MME DNAJC10 DDX28 TSLIG3A KMT2A NHSL3 FLOT2 MTF2 RBBP6 KIN KIF21B GTPBP4 RPL34 CPSF6 SPTY2D1 ZNF432 MPP7 PSD3 CHCHD3 RPS12 HSPH1 HNRNPM BOD1L1 NDUFAF4 BPTF DGKZ HASPIN WWP2 RUVBL2 MIB1 EXD2 LYG1 EXOC1 PARS2 WDR6 EFHD2 HNRNPD FTSJ1 NUDT16L1 MYOF TRIM26 NCAPH2 KPNA2 EME1 LRPPRC AURKAIP1 WDR12 SLC25A10 SGF29 MYL1 SENP2 PHF2 DEK LBR UBB ACTR3 GOLGA2 NUDT21 SNU13 SELENOH ZNF646 FASN RALA SGO2 BMS1 ZNF24 ARPC3 RBM14 RBMX UTRN HOXA5 MAP4K4 ZNF146 RFC4 MAGED2 CCDC59 LIMA1 IFT38 TJP1 FYN ELAVL1 RRP1B KIF2B HIRA RBM15B GCC2 KRIT1 PPP1CC ZC3H7A MYO1B YWHAG WWP1 POP5 FBXW4 B3GALT6 NUP153 AP2B1 NFX1 MYO5A KPNA3 RPS18 RPL27 LAS1L FAM193B NSD2 PARP1 HNRNPAB GATAD2B EIF2AK2 VRK3 ESF1 SPATA7 HLTF ELOC OFD1 CALCOCO1 SRP14 CAND1 MATR3 SLIT2 GNAI1 TRIP4 ZNF317 KDM1B UNK LIN7C UTP23 TOP3B NCAPG2 SKIC8 NDUFB5 LMNA UHRF1 MSANTD3 SNRPD3 RPS13 HNRNPU ANK2 TRPC1 STOM CENPE TARDBP PRICKLE3 EIF4A3 ABCD3 DNM2 GNG12 FCF1 SCAPER DDX27 SRRM5 ZNF33A WDR5 FARSB MCM3 ZCCHC7 DDX10 GEMIN4 H2AC21 CPSF1 SDAD1 NUFIP2 PRKAR2A SDF2L1 EIF5A NTHL1 ZC3H7B CSNK1A1 DYNLL1 RPL4 ZC3HAV1 POLDIP3 ATP6V1E1 GPRASP1 RCL1 KPNA1 MAN1B1 RPL15 ATP2C2 RPS6KB2 CCT4 KIF18A UTP11 SRRM1 FRMD6 DNAJC16 HACD3 RBM15 MYCBP2 ZNF746 PRRC2A CSRP2 KNOP1 RPL31 SRSF4 NOM1 SPECC1L TSLIG3B EXOSC1 GRWD1 NET1 RRAS FUBP3 BANF1 BTF3 RAP2A SLC25A5 PKM ZNF281 RPL14 LARP4B XRCC5 RPS14 METTL13 ARPC5 NOC2L THAP11 RPL11 ATAD3A EIF3E CHD5 PPP3CB EMG1 ATXN2L HNRNPUL2 LRCH2 MDN1 MYO1E UBAP2L RANGAP1 USP6NL GNA14 TBL3 SMARCA4 BUB3 NOP56 EML5 CHD2 OLIG3 TAF1C CHCHD6 EPB41L1 NME1 SLC25A3 CAPN5 EBNA1BP2 SIPA1L2 POM121C LSM12 EHD4 KIF23 BBX LARP4 HADHA TASOR PPIB ORC2 EPB41L3 FARSA EFHD1 WRAP73 HSD17B10 C8orf33 HADHB AKAP17A HNRNPH2 DDX39B PLD2 KIF1A NME4 NOL12 TRIM56 RPS11 PCDH20 IRS4 NOL9 H2AC20 BAG2 MRPL3 ZNF16 MYL12A DHX8 PRPS2 STRAP NOLC1 TPRN LCK MYO6 MAP7D2 LARP1B TAF4B CDC42BPA PRPS1 GZF1 MTHFD1 KHSRP PIK3R1 ZNF195 ZDHHC5 CUL1 GLYR1 NHP2 MTREX NOC3L KLC2 CREB1 POLR2B SF3B2 EIF3F DDX54 RPS24 SART3 ZNF644 RPL5 PPP1CB IGHMBP2 BRINP3 RBM27 YWHAE ZCCHC3 SNTB2 ACTL6A EDC4 MAGED1 TCERG1 OCLN CANX DICER1 RPSA GPR37 EXOSC5 CC2D1A TRRAP TAF1A CALD1 POLR1B ERLIN1 ATP5F1C PARN NSA2 ZSCAN29 DDX23 NRAS ZFP90 BRCC3 NEXN RPF2 MAGOH SMCHD1 URB2 ASPH NIP7 BOP1 PSMD2 ZNF616 SSBP1 DHX29 CDK13 WAPL SHCBP1 FAM184B UTP14A BAZ1B STRBP GNA13 SPECC1 IMP3 ACTN1 RFX1 RBM28 NSUN2 PRR3 ZIC2 EZH2 MARK2 UTP14C ADAR RPL27A CABIN1 RPS8 POP1 ZKSCAN8 KDM1A POP7 RPL24 BRCA1 DDX50 DNAJC9 INPP5K TRA2B DLD FARP1 FMNL3 TJP2 DDX21 DCTN2 HNRNPA3 DROSHA HSPB1 RPL26L1 ZNF106 ZNF189 RPL35 CNOT1 UBTF CSTF3 YBX3 TRIM28 CYFIP2 MAP7D3 EXOG FAU GTPBP2 MYL6 THRAP3 RFC1 KRI1 VPS39 VEZF1 ZNF800 EZR CORO1C LSR RRP9 NEFL PRPF8 AQR ULBP2 MYL6B SMARCC2 EEPD1 CCNY PPP2R2A SAFB NUMA1 CTNNA1 GTF2I POLRMT CD2AP INTS6 CHD3 CSNK1E TUBAL3 NOL10 SHROOM3 KRR1 PKDCC MRPS16 AP2M1 CUL5 H1-10 RPL37A LIG3 SMC2 NGDN EXOSC10 NIFK ZNF622 CD109 EXO1 MTMR1 SENP5 RPL37 POLR2H RAP1B RSL1D1 RTCB TUBA1B PPP1CA TIMM50 SEPTIN6 NOP58 ZNF346 KIF4A ZNF615 RPL36A SNRPE LARP7 EXOSC7 LMNB1 WDR46 RPS3A GTPBP1 SSRP1 CMTR1 SUPT20H PPFIBP1 NUFIP1 DNMT1 CIT TDRKH SF3A1 TOE1 NTPCR AFG2B CLASP1 MYO1C LUZP1 CORO1A PPP1R12C TTF1 ESPN USP7 MTPAP LLGL1 GTF3C2 VRK2 CNOT3 HSPA8 KDM2A ELOA MCM5 DHX37 TPM4 GNAT3 NOP53 YWHAZ CDKN2A MELK GATAD2A MAP3K20 SRP72 WDR75 NMNAT1 GRK6 FAM161B RSBN1 ELL PHF10 USP9X TPX2 VCP ACTR10 RPLP0 GTF3C3 PRPF40A TRIOBP FBXO46 DSG2 CBX5 RPL19 FLNA TEX10 SLC25A12 APOBEC3C EIF3L SHPRH RCOR3 SRSF2 DIAPH3 PIP TFB1M SMC3 PIBF1 CEP170 DAAM2 BAZ1A ADD1 ORC3 RPP25 RPP38 LUC7L PLEKHA7 RRS1 SART1 SURF6 TMEM33 ZNF638 KIF2A MCM4 MYBBP1A SPATS2 SIX1 ZNF22 TUBG1 LARP1 MICAL3 RFC5 HEXB CTNNA2 INF2 STAU1 BCOR MOGS MRE11 HERC5 TOX3 MYO5B MIDEAS RRBP1 EXOC5 RPL13A NCAM1 PKP2 MYO1D PELP1 GNG7 EIF6 OSBPL8 PTPN3 TBL2 USP54 LIN7A ARPC1A TP53 BUD23 SNRPD2 OGT ZNF768 THOC2 PPP1R9B ATP2A1 LACTB GPATCH1 CGGBP1 TERF1 DYNC1H1 DCP1A HNRNPR FMR1 PCBP2 NPM1 PHF5A PABPC4 RSBN1L IPO5 CCDC8 RPL22 SLC16A1 MRPS22 ACCS ZNF318 FAM120C LRRC41 RPN1 ZFP62 MRTO4 VDAC1 FARP2 IMP4 ZNF84 PRP4K PNO1 SPEN ATP1A1 SNRPB WDR36 UTP20 COBL CKAP2 RPL23A RECQL SMC4 MED4 MARK3 ERCC4 TSR1 MGME1 CACNA2D1 EIF4G3 PBRM1 EIF3A TBC1D24 UACA GON4L RPS10 RAP2B ARPC2 RPL21 TCOF1 HEATR1 GOLGA7 DAPK3 RPL28 KPNB1 SRPK1 YTHDC1 TUFM SMARCB1 DIMT1 RPL13 DENND2B YAP1 BLMH MGST3 HNRNPA2B1 IFT172 RPS27 VIM HNRNPH1 CDC7 SRP68 RBM4B POLR1G CHD4 CIRBP ASCC1 GRK5 EIF5B PCBP3 GTF3C1 TPM1 STXBP3 DDX55 EIF3D SPTBN1 SSX2IP CBX4 SDHB FABP5 SF3B1 PAK1IP1 SPATA3 TUT7 TPM2 DNAJC13 TPM3 DNAJA2 POLR1F INCENP AIFM1 PABPC1 MSL3 HBS1L MPHOSPH6 DDX41 ECT2 MTA2 DAXX FIP1L1 CNTN1 PACSIN3 FLOT1 RPS6 HELZ PALM2AKAP2 PRSS1 HIC2 RPS17 RBBP5 CFL2 MTHFD1L DDX20 PRKDC PTBP1 DAAM1 CTNNB1 PES1 SMURF2 TRA2A ASCC3 TRMT1L G2E3 PRKCQ DOCK6 CTNNBL1 EPB41L5 XRCC1 MSL1 EXOSC9 RPN2 DLG1 SEC63 TXN SNRPA1 AGPS DCTN1 SAMM50 ITPR1 PRDM15 WDR43 RPL35A PELO PRDM10 UBAP2 MYO18A RPS5 APOBEC3F ZFP64 CAMKV DHX9 RAD50 CTTN SKP1 PRRC2B OGDH MAP7D1 PRKRA ARF3 IK RFLNB PRPF3 AGAP3 BYSL G3BP1 NAA10 DHX57 TMPO PTOV1 GNB1 KIF18B ALYREF CPVL PDS5A CDK2 PWWP3A RPP25L ASH2L SLTM CLASP2 RPL26 PSIP1 MT-CO2 BARD1 ITCH DDX56 CSDE1 NSUN5 TRIM41 RBM25 STT3A MYO19 GNAI3 RPLP1 RPS16 ITPRID2 ZNF7 CORO1B RPS19BP1 CPNE3 CD59 DDX31 RPL32 MRPL12 PPP1R12B GNA11 PATJ HCFC1 CAPZA2 PIK3R2 BAZ2A WDR91 MYNN EIF4G1 PLPBP NOP2 RNF168 GCN1 ERBIN TUBB4B MYO1F MPRIP DIXDC1 VIRMA YME1L1 RPS21 PRRC2C TRIM25 PTBP3 CCT3 LRWD1 CHRAC1 TAF2 CFAP45 WIZ U2AF2 CAPRIN1 EIF3C CASC3 TSR3 PHF6 GPATCH4 NSUN4 PLS3 AP2A1 TFRC TEDC1 NACA MRM3 BCAS2 ARHGAP21 TP53BP2 RFC3 LTF DAPK1 SMU1 SP3 SPTAN1 LONP1 NONO VPS16 H2AC8 EEF1G DHX35 SF3B3 ATP5F1B DDX18 RBBP4 CLTCL1 PGAM5 ATP6V1B2 YTHDF3 ECM1 TFG MISP3 ENAH ZMYND11 HSPA1A PROCR SPTBN2 ARHGEF2 LZTS2 SUN2 INTS3 EXOSC4 SMARCA2 AKAP8 BAIAP2 SMPD4 RPL36AL SMG6 ELAC2 RPL29 NUCLEOLIN IGF2BP2 FMNL2 PUM1 MRO DCLRE1A HP1BP3 EPB41 PRPF19 EPB41L2 ORC5 PTRH1 LRTM3 EXOSC3 SLC25A18 ZNF724 SRSF9 AKAP8L CAPZA1 XRN1 AHNAK RPS25 MUS81 CLINT1 IBTK MED1 UTP3 TDRD3 LAMTOR1 ERH POLR2K SCART1 CDSN ZKSCAN4 DNTTIP2 RAP2C PKP4 NME2 SKIC3 DNAJA3 IMMT DYNC2I1 VPS33A DDX24 ZNF483 PALM RBM12B CRACD ADH1B MSH6 CKAP4 YWHAB NCR1 ZNF770 KIF5B KIF2C MRPS15 EIF4A1 IGF2BP1 ZBTB11 PHLDB2 LYZ MSL2 SFMBT2 MOV10 KPNA5 H1-0 UTP4 TOP3A RPP40 HMCN1 ZBED5 TMCO1 MCM9 NF2 IQGAP1 NUDT16 CASK NUP107 MRPL47 MRPS17 FXR2 RPL23 NSD1 LRRFIP2 HNRNPUL1 LRRC59 MEN1 BRD1 TOPBP1 ZNF23 FLNB NKRF CHD9 RBM6 ATXN2 ZFC3H1 ATAD3B RHOT1 POLR1C CCDC88C ARVCF YES1 H2BC11 YTHDF1 NIPBL SIPA1L3 DST ZNF184 DGCR8 RPL10A DMBT1 SYNCRIP KIF7 C6 MARCKS ZSCAN12 NXF1 PNN ZBTB24 CACTIN LUC7L3 MYEF2 PINX1 L3MBTL3 CGN CDKN2AIP ARHGEF12 CCNK CHTOP KIAA1671 FMNL1 PLK1 ATP6V1A GTF2H1 CSNK1G2 UTP25 TKT GNAQ CASP8AP2 HNRNPK FBL SLC25A11 AP2A2 CTCF TUBB RFC2 SPOUT1 NFRKB DBN1 RPL22L1 EWSR1 CPSF3 FBN1 DUS2 TRIP12 ANLN TEFM SCAF11 KANK1 ERAL1 CNOT12 MYO1G LRCH3 AIRIM RANBP2 MYLK AFDN FTSJ3 HSPA9 RBMX2 PDLIM5 SRSF7 CWF19L2 DHX30 H2AZ1 MUCL1 PCDH7 TEDC2 SF3B6 SMC5 PCNT MRC2 NOL6 AKAP1 SAMD1 PHF3 NOP14 EXOC3 ESCO2 CDC6 NOL11 PPARA NOC4L RPS2 SON UTP15 RPS4X
